Paper: PMC5922996
Gene lists read by software from the paper's tables and supplementary files (Rummagene). Names were converted to human gene symbols, whatever the organism studied; row order is not kept.

Column: WJG-24-1779.nxml--Gene_name
Genes (6): IL10, IL17A, IL1B, GAPDH, IL6, SGK1
